Paper: PMC11590482
Gene lists read by software from the paper's tables and supplementary files (Rummagene). Names were converted to human gene symbols, whatever the organism studied; row order is not kept.

Column: 13058_2024_1914_MOESM1_ESM.docx-0-Gene
Genes (37): AHR, ATF3, AXIN2, BAX, BBC3, BCHE, CCL4, CTLA4, CXCL12, CYP1B1, DAAM1, ERBB4, ESR1, ESR2, GALNT16, GAPDH, IL10, IL18, IL2RB, IL6, IL7R, KRAS, MAP3K21, MGMT, MMP2, MMP9, NME1, NR5A2, SENP2, SOD1, SOD2, TCF3, TNFRSF11B, TNFSF11, TXNRD2, VDR, VEGFA
